Paper: PMC2849857
Source: Rummagene, which extracts columns of genes from supplementary tables. Genes are given as human symbols even where the study used another organism, and not in the table's order.

Column: v1.xml-Table_1-Methyltransferase
Genes (12): DOT1L EZH2 KDM2B KDM3A KDM4A KDM4B KDM4C KDM5B KDM5C KDM5D KDM6A SETD2
